Source: Rummagene, which extracts columns of genes from supplementary tables. Genes are given as human symbols even where the study used another organism, and not in the table's order.

Genes (5): MC1R MC2R MC3R MC4R MC5R
Column: fnins-09-00213.nxml--Receptor
Caption: 2002. Their relative potencies are set out together with the natural antagonists in Table **1**  Natural ligands of the melanocortin receptor family (Kiefer et al., 1997; MacNeil et al., 2002; Cone, 2006)MC1RMC2RMC3RMC4RMC5R

Paper: PMC4461818
